Paper: PMC6773536
Source: Rummagene, which extracts columns of genes from supplementary tables. Genes are given as human symbols even where the study used another organism, and not in the table's order.

Column: v1.xml-Table_1-Gene
Genes (10): ANKRD17, FSIP2, ACSM1, NCF2, GHITM, ITLN1, NR4A2, NR1I3, CBARP, CLRN3
